Paper: PMC10636494
Gene lists read by software from the paper's tables and supplementary files (Rummagene). Names were converted to human gene symbols, whatever the organism studied; row order is not kept.

Column: ECE3-13-e10628-s001.xlsx-Sheet1-Supplementary_table_1_Gene_primer_sequences_and_the_best_model_of_evolution_for_each_gene_used_in_the_study
Caption: Biotechnology Co., Ltd.. The primers used for PCR amplification are shown in the Table **S1**  Table S1  Click here for additional data file
Genes (7): APP BDNF RAG1 ATP7A ADORA3 ADRB2 GHR
